Gene lists read by software from the paper's tables and supplementary files (Rummagene). Names were converted to human gene symbols, whatever the organism studied; row order is not kept.

Genes (33): TP53, CSF1R, MLH1, FLT3, CDK4, FGFR3, NRAS, JAK3, BRAF, FGFR2, EGFR, STK11, VHL, ERBB2, CDKN2A, AKT1, SRC, AKT2, CTNNB1, JAK2, PTEN, RET, MYC, APC, KIT, ABL1, FGFR1, RB1, PDGFRA, PIK3CA, KRAS, MET, HRAS
Column: NIHMS361223-supplement-4.xlsx-Table_S2-Unnamed_4

Genes (11): ZHX2, ALK, CDK4, XIAP, MAP2K7, HDAC9, TOP2A, TUBB1, EGFR, IGF1R, MDM2
Column: NIHMS361223-supplement-4.xlsx-Table_S11-Unnamed_3

Genes (1628): STK33, MIEN1, ADAMTS2, CAMK2B, MKNK2, RPS6KA4, BOK, SBK2, PIM3, TPM3, ADAM17, LCK, BCL2A1, TIE1, CDKN1A, NRBP2, ETV1, DYRK3, NLRP3, SMG1, LAMP1, FLNA, HOXD13, TNK2, AFF1, MAPK1, PHOX2B, PRKX, ZBTB16, MRE11, MAP2K7, HSF1, SFPQ, MRTFA, KDR, NSD1, MMP1, ERLIN2, ADAM32, MSH3, FFAR2, LIMK1, SRSF3, CYFIP1, CHIC2, TAF1L, TSSK3, IRAK1, PASK, MAST3, PIK3CD, TG, ROR1, PLK3, PMS1, RASGRF1, HSP90B1, TAB2, HBD, PINK1, CATSPERB, IDH1, TXK, EIF4EBP1, SDHD, TYRO3, MAST2, FANCB, LHFPL6, PRKAA1, PAK1, CILK1, CDH11, LYL1, PI4KB, EPHB3, WNK1, CDK18, RARB, MYO3B, FIP1L1, PDK2, GCK, STAT1, MTCL1, NOTCH4, VAV1, ARHGEF10, BCL2L2, DSTYK, MYC, RNF130, EXT1, ACVR2B, ELF4, LIF, DYRK4, FGF2, PRKG2, MAPKAPK5, CDK4, BLM, COL3A1, CCND3, CD79B, CNTN6, SOX10, UHMK1, EPHA4, CLPTM1, CSPP1, NPR2, MARK1, BMF, INPP4B, ANGPTL4, PLD1, PRKCH, STK38, ZAP70, CD40, BLK, RASGRF2, EGFR, CDK11B, RHEB, NPR1, DYRK1B, SERPINA12, CYP1A2, SPRY2, ZNF521, PLCG2, MAP3K7, AFDN, ROBO2, RYK, WDHD1, STK10, PCM1, GRIN2A, SEPTIN5, OMG, GSK3B, EEF2K, TRIB1, TFEB, HNRNPH1, ZNF668, STIL, AKAP9, ANKK1, CDKN1B, MAP3K1, EGF, COPS5, DDR2, IKBKG, TEC, RICTOR, TRIM28, AIFM3, HDLBP, ING1, TIAM1, ITGA10, HOXD11, DAPK3, B3GALT6, PSEN2, TRAF2, NAV3, BCKDK, CSNK1E, WAS, AKT3, CCDC50, DAXX, FANCE, DPYD, MYLK2, PRKD2, APC, BCL7A, PRKCB, NUP214, STK26, AKAP6, ITGB6, STK32B, MARK4, BMPR2, CIT, EPHB4, MAPK15, CCNB1IP1, EPO, IRS1, CD160, FGF4, BRSK2, RNF213, SHC1, MYCN, VCPIP1, NOTCH3, PXK, PHF3, PLK1, DNAH8, TBCK, JAK2, JAK1, CTNNA2, SNRK, CYP27B1, MPL, STK40, GNRH1, ROCK2, RNASEL, MAPK10, PMS2, HORMAD1, PRKACA, CAMK4, ROS1, CLK4, THRAP3, DUSP6, DBN1, MDM2, ERCC2, BBC3, PDGFRB, KTN1, TOP2A, TBK1, PDK3, ITGB4, CAMKK1, XPA, TNIK, IGFBP5, TRIP11, RARA, PAK6, FLT3, SCYL1, ESR2, NEK5, PRKCE, DCLK3, TEK, FBXO43, ADAMTS19, CDC42, MPPED2, HIPK4, HDAC2, PI4K2A, CDC42BPA, LRGUK, PHKG2, BNIP3, RBPJ, ALDH7A1, FN1, FYN, CYP19A1, BAX, ERN2, NUTM1, TLR3, REL, PSMA4, DOCK3, CDK11A, IFNB1, NLRP6, SIK2, HSPA1A, CYP1B1, PRKCD, BAG4, SEPTIN6, EXT2, UNC79, LRRK2, PNMT, MATK, CYP17A1, ACVR1, SS18, MAPK8IP2, TUFT1, CDK7, TPH1, RET, PRP4K, PAFAH1B2, PRKAR1B, BIK, TLE1, MAPK12, JAK3, FH, PIK3R2, MSH5, CCNA1, BMPR1A, CCL5, CHRNB4, CDK5, TRIM36, GPR183, PER1, SHH, HRK, MIF, CDKL1, INPP5D, TCERG1L, GNAS, DLL1, HAPLN1, MAPK11, HNF1B, KAT6B, GPC3, PIP5KL1, DCLK2, TOPBP1, RAD21, AAK1, PIP5K1C, ESR1, TRPS1, TOP2B, BCL2, THRSP, BID, TET2, TPM4, NCOA4, SSX2, PREX2, ADCK2, INSR, P4HB, VEGFA, NEK2, ZMYND10, IRS2, PTK2, IRF4, CASK, DLL4, TRAF6, CAMK2D, PDE4DIP, HMGA1, ERCC3, GRIK1, VHL, IL1RAP, TRIB3, FOXE1, PTPN22, ACOXL, IGF1R, BICRA, NTSR1, PTK6, GPR119, EPHA3, FANCC, MLH1, ERC1, BCL2L11, MAX, DUX4, PRCC, CNTN1, ALS2, EIF4A1, MCM4, RPS6KA6, CDKL2, TGS1, MOS, CSK, BAG6, MELK, PIP4K2C, MMP20, CHD9, AURKB, LRRC2, LAMA1, ATRX, TAOK1, ABI1, TPO, FMO4, TRIM37, MAP4K2, RUNX2, PKMYT1, ETV5, PDGFRA, TYK2, PRKACG, LMO2, NYNRIN, MAP3K10, NEK1, TRPM7, RPN1, STK39, BRD2, PIK3C3, DYRK2, PPARG, CTSV, CASP7, IKBKE, VPS13B, CDC42BPG, NEK11, DACH1, PRKCI, NEDD8, IL2, RGL2, VDR, GUCY1A2, CTLA4, MAP4K3, TNKS2, TNFSF10, SMAD3, BMP4, PXN, BUB1, GLI2, CCDC6, DDX6, NRK, LMTK3, VRK3, DHFR, OXSR1, PBX1, TMEM74, PIK3C2G, CTSS, DGKB, CDC73, TNFSF11, IRAK2, DIP2C, MAP3K6, CYP2B6, CYB5R4, IL1R1, SPEN, CEP43, CDKN2C, RIPK1, CAMK1G, HCK, GRK6, SDHC, MAK, EPHA2, GRK4, TLK2, KALRN, CTBP1, FANCM, HDAC1, TCF3, LETM2, ITGB8, NR1H3, PDZRN4, NUP153, PAK2, TESK2, SLC6A8, GPR87, PAPPA, EIF2S1, USP6, RHPN2, GRK1, GUCY2F, PPP2CA, MSMB, ZNF497, ADAMTS18, TRIM24, IL6ST, EIF2AK1, LRP1, MSH6, NUP98, ALPK3, BRCA1, PKN1, EDNRA, COX6C, MAST1, EEF1D, CAMK2G, N4BP2, E2F1, NOS3, ULK2, TENM1, HDAC4, TRA, THBS3, HSP90AA1, BCL3, IKBKB, MAPK6, HASPIN, GH1, AFF4, NPAP1, KIT, AR, GRB2, PSENEN, IL2RA, CACNA1F, FRAT1, TLR9, ULK1, FOS, WNK3, ZNF384, ULK3, RGL3, MAP3K5, IKZF1, CBL, CAMKV, PI4KA, MUC1, WEE1, STK31, COQ8B, FBXW7, PMAIP1, PLK4, POU5F1B, RASA1, NLK, HOXA13, HSP90AB1, STAT5B, WHR1, CCR5, CRP, FANCA, FGFR3, RAG1, GSK3A, STRADA, TNFRSF18, DNMT1, LRRC7, CRKL, CLPTM1L, NFKBIA, CCDC170, FBLN5, TGFBR2, DDR1, PHKG1, PAK5, FASN, PPM1E, CARS1, SRMS, AMZ2, TRIO, RPS6KA1, MUTYH, CYSLTR2, LASP1, GLI3, AFF3, SLCO4A1, ABL1, PDIK1L, BRCA2, RBL2, DNMT3B, FGFR2, CASP3, CDK19, SCD, TRIB2, RPS6KA3, FOXO4, LMO1, MNX1, ELAVL1, RECQL4, YWHAH, SULF2, MDM4, EPHA5, SERPINB4, RIPK3, TNFRSF17, KMT2C, NFKB1, TFPT, ATP13A5, EIF2AK4, PLK2, BRSK1, TNFRSF12A, NCKIPSD, MLLT3, STAC2, IGK, VEGFC, ATM, SRPK3, AXL, KNL1, RIOK1, NEK3, CTNNB1, NSD2, LATS2, MAP3K2, CASP4, CLTCL1, PRDM16, UBR5, NTRK2, FUS, TOP1, MAPKAPK2, SRPK2, LTBR, CAMK2A, TTBK2, ACSL6, RALBP1, CHD1, PDK1, AMHR2, ABL2, CD79A, NOTCH1, RAB15, STAT3, BCL6, SSX1, EIF5A2, SP1, CIC, MBIP, SRC, RAD50, MAPK4, DKK1, CREB1, SYK, RBBP8, ADAMTSL3, MAP3K4, GAB1, BUB1B, SLK, DTX1, CYLD, ADK, RUNX1, SLC14A1, SCD5, GRIA3, PAX7, HOXC11, MAPK3, SGK2, SULF1, CDC7, MALT1, PIGU, FANCG, PRKAA2, IFNA2, HUNK, BAK1, SMARCA4, TAOK2, PPARA, GAS7, FZD1, BRDT, SLC22A15, ASTN1, DAPK2, PTTG1, SLC60A1, PSKH2, MERTK, CXCL10, FSTL3, FBN2, PIM1, PIK3R4, TLR4, RGL1, JUNB, OSR1, FGF20, SGK1, BRIP1, PLCB2, GRB7, COL14A1, TRB, CCNE1, SOS1, DDB2, PRKAR1A, PIK3CG, HNF1A, ADGRB3, CARD9, CCL4, ARNT, ACKR3, NLRP1, XIAP, RPS6KC1, EIF4A2, NUDT11, TRPM6, TPR, TSSK4, TESK1, GRK5, MARK2, PNCK, STK38L, ITK, BIRC3, PPP3CA, BTG1, CLTC, TGFB1, ZNF217, BGLAP, TRIM33, CNBP, BAD, PAWR, MAP3K20, DDX1, MSI2, ITGA7, GUCY2D, TCF21, FLT1, GRK3, MMP8, GATA2, EPHA6, RPL22, BAP1, ELL, ITIH6, SOX2, STK24, PARP1, GPHN, MCF2, CCR4, HOXD10, NLRP10, NEK10, ADAMTS20, MARK3, LRP1B, CDC25A, STK11, TFE3, AXIN1, LMTK1, CHEK2, APAF1, EPHA1, PRAME, CDC42BPB, BCL2L1, H4C9, SRPK1, NGFR, TOX, TP63, SEPTIN3, NUDT10, FKBP1A, FNBP1, ASPH, HSPB8, ITPR1, CDK2, KLK7, FLI1, PIK3CB, NR4A3, SCRIB, TRRAP, ALK, LGR5, NEXMIF, SUZ12, ADGRG4, CLK3, PBK, RIOK3, SP140, CDK6, MLLT6, MYBL2, IKZF3, CDK8, P2RX7, ARHGDIB, CCND2, ROBO1, SKP2, MITF, F8, NEK4, BCL10, SACS, MAST4, BMX, CFI, KCTD14, IRAK3, KSR2, EPHA7, DIABLO, WT1, WNK4, MED13L, PAXIP1, SSU72, HERC2, CASP1, SEMA3B, FASTK, STK3, FHIT, CAMK1, RIMS2, MAPK9, CDK15, ITPR2, CHD8, EIF2AK3, NTRK3, TRPM8, PRKG1, HOXA9, AIFM1, PML, MAFB, FLNC, MINK1, BIRC5, PRKCA, MAP3K13, ACVR2A, SLC45A3, MYB, RAPGEF2, MAPK8, BRD3, MYO18B, CDKL5, IL1B, TBX18, MAP4K1, LIMK2, LPP, RALA, TNN, GAK, IRAK4, BTRC, ROR2, OBSCN, LTO1, TET1, FAS, SMAD2, KDM5A, HEPH, WNK2, TAF15, HDAC8, NR2F1, LCP1, MAP3K19, AKAP4, TLK1, PPARD, CDC34, EDN1, KCNH2, CSMD3, STK35, MAML3, JUN, ADAM29, CBFA2T3, HNRNPA2B1, VRK2, PALB2, LNX2, CSF1R, MET, CASP9, DST, HIP1, CTBP2, STK25, BMPR1B, EML4, ZNF608, CSNK1A1L, KIAA1549, STK4, KPNA5, CAMK1D, GRIN2B, RPS6KB2, BRD4, RFC4, RPS6KL1, HIPK1, JAG1, CSNK1D, CERT1, TMPO, CDK13, GRK2, HECW1, ILK, MAML1, RGS22, HOXC13, PCNA, ADCK5, ITGB1, CSNK1G1, HMGA2, CLK1, KDSR, KLK3, GNAQ, TFRC, TGFB2, EPHB2, FURIN, DVL1, MMP9, NF2, SBK1, NCOA1, BCL9, VEGFD, OLIG2, HGF, CSNK1A1, ATF1, ITGAV, SEPTIN9, AGAP2, LATS1, NGF, PCSK7, TNFRSF13C, MCL1, BCL11A, PKHD1, FER, STK16, PGGT1B, CSNK2A2, GPR141, ROCK1, TCL1A, RAC1, MAP2K6, CDKN2A, LMTK2, STRADB, CYCS, GCNT2, LMNA, CHD5, HSPA1B, TNFRSF9, TSC1, SET, CXCR2, CDC5L, EWSR1, IL1A, DYRK1A, CBFB, GLYATL2, ARHGAP29, NRAS, FGFR4, NCAPD3, RBL1, RIF1, GOLPH3, CSF3R, MASTL, EIF5A, FLT4, ARHGEF12, BMI1, BRF2, PIK3CA, WEE2, TAOK3, CARD10, FNTA, ECM1, KAT6A, PORCN, TSSK6, RCBTB2, NFATC1, ATP10A, CLK2, FOXP1, ATF2, STK17B, CNTN5, TPPP, TLN1, WBP4, TLX3, RUNX1T1, STRN4, PDK4, TTL, MYH11, TRD, MTUS2, MECOM, PRKCZ, TNF, RBM15, AKAP12, TSC2, YES1, MEN1, PARP9, MAP3K11, CXCL12, MLLT11, NUAK2, DDIT3, TSSK1B, SOX11, SCYL3, LDLR, GHR, PDCD1, TSHR, ARFGEF1, NUAK1, ADCK1, WLS, NPRL2, SOST, BRCC3, NUP133, CSNK2A1, RPS6, CXCR4, CDC25C, ERBB4, KLF6, LDHA, TFG, PSEN1, WIF1, STAG3, PDPK1, SIX4, SOCS3, DBF4, FANCD2, ADAM12, HIF1A, CAD, ALPK1, NCOA2, NBN, BIRC2, PLAT, GTSE1, CREB3L2, ATIC, RAF1, TOX3, NR3C1, RXRA, LZTR1, IGL, CDH1, CTSL, PRKCG, CLP1, TWF2, CCR1, CSF2, FCRL4, ATP11A, COQ8A, APBB1IP, FGF19, TCEA1, MEF2A, CDK16, MLLT10, ANAPC5, DEK, POU5F1, PIM2, EPHA8, RHOH, ABCA3, TNNI3K, SIRAL2, MAF, EIF2AK2, FGF1, CPNE5, CIITA, CYP24A1, MAMDC4, RELA, TLX1, PTPRU, EHBP1, RALGDS, TEX14, TMPRSS2, PTCH2, NEK6, STAT6, GUCY2C, SPEG, FRK, NKX2-1, MTOR, VRK1, SKIL, RANBP17, CASP10, NACA, PTPRT, CDK3, ADAM22, MYH1, RASA3, MGA, CHEK1, SOCS1, CXCL9, STK32C, NOTCH2, FCGR2B, PLAG1, PIP5K1A, STAT5A, FANCL, CDK20, PPARGC1A, ZNF423, RGL4, MAP2K4, TLR7, PLPP5, ERBB3, GLI1, ENHO, PLEKHA5, ETV6, PPP3R2, MAP3K3, LIFR, CREBBP, HSPB1, PDGFB, PTPN11, PRKD3, MAP3K9, FOXO1, FRS2, YWHAQ, CD40LG, HOXA11, AURKC, FANCF, FLCN, FMN2, EIF4B, ERG, FLNB, XPO5, HRAS, MKNK1, ASPSCR1, CDK12, AXIN2, NEK8, RARG, MLLT1, ACACB, CDKL4, MYCL, CSF3, EIF4G1, PPP3R1, PRKD1, PTK2B, SS18L1, ADGRB1, PRKDC, POU2AF1, TNFRSF8, NCAM1, CACNB2, COL1A1, SPTAN1, STAR, GADD45A, FASLG, CHUK, DGKG, RIPK4, ADARB2, EPHB1, HSPA4, OR2L13, ABCC4, PSKH1, MAP2K5, PICALM, NUMA1, MLKL, PAX5, FEV, WNT1, TNFRSF1B, UNC13C, SORL1, DICER1, OLFM4, NEDD9, NEK9, STK32A, TNFRSF10B, FANCI, SMURF2, STARD3, SIRT1, DAB1, EIF2B5, MAP3K8, ERCC4, IL1RN, TGFB3, IDH2, ERBB2, MYT1, TAL2, ACVRL1, DLC1, PAX3, TMEM123, NKD2, SNX19, CTDSPL, AMER1, BRAF, AURKA, ARID1A, PXDN, SUFU, MYO3A, ATR, KDM6A, CCNB1, REM1, PTPN1, DFFB, FOXO3, PDGFA, MUSK, STKLD1, EPS15, URB2, GSDME, MAPK14, MYD88, ERN1, BCAR1, HDAC3, CNTRL, PGR, DRD2, TAB1, NUP210, MAPK13, NF1, MYH9, NIN, DDX10, NOVA1, CCL3, TGFBR1, MSH2, ZMYM2, ADAM18, ZFYVE9, TFR2, KSR1, TP73, MFSD2A, CDK9, PRKACB, HIPK3, STK17A, UBE2O, CDK10, CRTC1, FES, TCF12, MYLK, HIPK2, KMT2A, MAP2K3, SP110, ACVR1B, ABCC3, MAML2, NOS2, BLNK, SBDS, TMEM200A, MTMR11, CEBPA, PKN2, MN1, GMPS, XPO4, MYH10, TAF1, MLF1, TTN, FSCB, C1QTNF12, CSNK1G2, PI4K2B, IL21R, IL1R2, RAP1GDS1, TRIP13, PTPRD, GOPC, TSSK2, CDKN2B, TRIM42, MAP4K4, TP53, NFIA, RHOA, TRADD, PSIP1, CCND1, IL3, LEMD1, GOLGA5, PGAP3, SCARA5, GATA1, INSRR, NFKB2, KRAS, PTCH1, GRK7, NONO, EPHA10, PPP3CB, TUSC2, TTBK1, ATP8B1, ADAM10, SRF, TNFRSF1A, CHRNA3, DFFA, HLF, CDX2, EP300, CARD14, RALB, ARAF, RAD51, TNK1, LMNB1, INHBA, TFDP1, SERPINB1, ALPK2, NPAT, GRAMD1B, SIK1, LTK, TRIM67, CHN1, CHL1, RIPK2, IFNG, ZFP69B, MAP4K5, NRBP1, TNRC6B, CCNT1, MAPK7, FADD, PRKCQ, PATZ1, ICAM1, TAL1, PKN3, GLYAT, SMURF1, SMO, LMNB2, CDKL3, JUND, SGK3, RRM2, PIP5K1B, STYK1, JAG2, JAZF1, SCYL2, NEK7, LYN, MAP2K2, PIK3R1, ERCC5, SETDB1, PAK4, TNFRSF4, SPP1, RABEP1, PIP4K2A, PIK3C2A, CDK14, MTCP1, LSP1, TP53RK, MYLK3, WRN, NCOA3, COL18A1, IL17RD, PIK3C2B, CDK17, PTGS2, PLCG1, XPC, ACVR1C, FGR, ZNF331, SSX4, TP53BP1, CDH2, TTK, TWF1, PCP4L1, SMARCB1, EIF4E, MAP3K14, PTPRC, PTK7, PIKFYVE, MAPKAPK3, NPM1, MYLK4, TERT, SMAD7, LRP6, FBN1, PPP3CC, DCLK1, AKT1, KAT7, ACACA, BTK, RAD51B, SHISAL2A, BCR, CASP8, TACC3, ISG15, YAP1, AKT2, VDAC1, ADHFE1, ERCC6, ADAM28, TNFRSF13B, CSPG4, SDHB, LRRK1, PDCD11, SMAD4, RPS6KA5, ELN, CDH3, STK36, ASH2L, MKRN3, EIF3H, SLC29A1, EDNRB, MAP3K12, RB1, ULK4, F12, GLG1, DAPK1, RIOK2, LRP2, CPAMD8, NR1H2, MCM3AP, EPHB6, MAGEB16, RANBP9, ETV4, MMP2, ITGA5, CUBN, TBX22, TNFAIP3, MAP2K1, CCNA2, PAX8, MAPKBP1, CHRNA5, MSN, PEX5L, CDKN2D, CYP3A4, ARHGEF7, DMPK, NIPBL, RPGRIP1, UBE3B, MST1R, BMP2K, SH3GL1, HDAC6, CAMKK2, SMC2, CTTN, CD44, PRRX1, ORMDL3, PIP4K2B, CSNK1G3, ELK1, CASP6, ARHGAP26, PHIP, OMD, BCL11B, ID1, SEMA5B, SLC22A3, FGFR1, RPS6KB1, NSD3, PPP1R3A, HMMR, EIF3A, CASP2, CARD11, CCNG1, TIMP3, RPS6KA2, PAK3, TNFRSF11B, JARID2, NTRK1, PCDH15, BIRC6, PTEN
Column: NIHMS361223-supplement-4.xlsx-Table_S12-Table_S12_List_of_1651_genes_selected_for_hybrid_capture_sequencing

Genes (1631): MAST2, CASP7, PLEKHA5, TAL1, ATP10A, ERN1, MYLK4, PDK3, WAS, CDX2, EPS15, STK35, IGK, ARID1A, IRAK1, LSP1, FLT4, PMS2, NUP133, ITGB8, E2F1, MPL, SERPINA12, FCRL4, OBSCN, MAPK3, NEXMIF, STRN4, CDK20, CLK3, ESR1, NCAM1, GPR183, CCL4, HOXC11, CREBBP, ADGRG4, ACACB, RPS6KA4, PRKAA1, CHD1, PRKD1, PIM2, CASP2, SHH, RARA, IKZF3, RAD51, PIP4K2A, TMEM74, CCR4, HORMAD1, HOXD13, MAP2K3, CD79B, FANCM, TEC, LETM2, NLRP10, ZNF668, FOXO4, AURKC, TSSK2, CSNK1E, CYP2B6, DIP2C, NUP98, MAP3K3, MYO3B, MMP8, CTSV, SCD5, TRB, P2RX7, MAFB, CSMD3, GNAS, PCSK7, GPC3, PIK3R2, SLCO4A1, MSH5, NEDD8, ADAM17, EIF2AK1, IKZF1, KLK7, EIF4A2, TYRO3, SDHB, TCF3, BIRC2, ITGA7, EPHB1, NRAS, PIK3R1, NEK2, ASTN1, ADAM32, ITK, FANCF, DPYD, HAPLN1, ARHGEF10, HIPK2, HRAS, RPS6KB1, TBX18, AFF3, PHIP, CTTN, TLR7, TNFRSF12A, MAPK10, TRD, AMHR2, RARB, EPHA5, LIMK2, SOCS3, HSP90AA1, ZFYVE9, LATS2, PDE4DIP, SRSF3, PSEN2, EIF4A1, SLK, ANKK1, TFR2, GCK, PDK1, STK3, BCL3, SIX4, SCRIB, TMPRSS2, MAP2K4, GRIN2A, HDAC4, NUTM1, CUBN, DBN1, ITGB6, IFNA2, DDR1, ORMDL3, GH1, COX6C, TIMP3, ACVRL1, ARHGAP29, PRKG2, TEK, SEPTIN6, CSPP1, JUNB, MSN, PARP9, MAP3K9, STK32A, MAP3K19, XPO5, HIPK4, NSD1, XPO4, KMT2A, EIF4E, EIF4G1, CCNG1, SLC60A1, SRPK1, TWF2, DDB2, MAGEB16, LEMD1, F12, NLRP3, UNC79, MTMR11, CEBPA, EPHA6, XPA, GUCY2D, PIK3CD, TCF21, LRP6, TET1, PPP3CA, NFKB1, F8, TERT, DIABLO, LAMA1, IRAK3, CAMK1, PRRX1, NRBP1, THRAP3, SPTAN1, PGGT1B, MAPK8IP2, FFAR2, ICAM1, DNMT1, MRE11, ADGRB3, PRKG1, LDLR, HSPA4, C1QTNF12, CBFB, ABCC3, GSK3A, FGF4, PRKCA, CHD5, HOXC13, AFDN, MYO3A, FIP1L1, FGFR3, STARD3, GNAQ, CARD10, BMPR2, EXT1, LRRC2, VPS13B, DKK1, BTRC, ELL, CAMK2G, HNF1B, DHFR, EEF1D, MAPK9, TRIB1, FASN, IL1R2, PTGS2, TNFRSF1B, FLT3, TLK1, IDH1, PPARA, MCM3AP, EWSR1, KDSR, NGFR, STRADB, ERC1, GOLGA5, LYL1, CAMK4, NRK, PBX1, ZMYM2, IL3, MAP3K8, TSC1, AKT1, JAG1, TUSC2, MED13L, TNK1, TGFBR1, AFF1, STK36, GTSE1, FYN, BCKDK, BLM, RAD50, PMAIP1, SPEN, FRAT1, GSDME, ADK, MET, AMZ2, PTPN11, MTOR, WNT1, UNC13C, CAD, TTBK2, TRIM33, HOXA11, NCOA4, TAF15, HNRNPA2B1, WNK3, CASP9, AURKA, RFC4, TLN1, CYLD, KAT6B, GCNT2, NLK, LRP1, MELK, TRIB2, PIP5K1B, IL1R1, MAP2K1, ITGA10, PXDN, CYP24A1, MAST4, TP53RK, TNFRSF13C, RAC1, ITGAV, SRMS, CRP, MAX, MGA, MAP3K5, TOPBP1, DVL1, ITGB4, FLT1, DLC1, ABL2, TNFRSF11B, MAPKAPK2, CHEK1, MAP4K5, GPR141, SORL1, PASK, CARD9, RIOK1, PAFAH1B2, PREX2, NAV3, EML4, ADAMTS20, UBE2O, SEPTIN3, BAP1, RIPK3, LMTK1, FGF2, SGK2, ESR2, FN1, THRSP, ADAM22, KCNH2, NCOA3, MARK1, EDNRB, FANCB, ERCC2, PTEN, STK31, RNF130, SEPTIN5, FOXO3, PPP1R3A, SEPTIN9, LTK, SOX2, MLLT10, TRRAP, TMEM123, FGF1, ALDH7A1, EIF2AK4, NF2, ADARB2, ACSL6, HNRNPH1, TCEA1, MEF2A, ZMYND10, IL2RA, SMURF2, BMPR1A, GNRH1, ATM, FGR, DYRK1B, MTUS2, PXN, VDAC1, TESK1, PAK5, SMARCA4, TFE3, TCL1A, POU5F1, HSPA1A, ULK1, BAG4, FNTA, PLAT, CCDC50, MAPK4, GRB7, NEK8, SUZ12, WNK4, VRK2, SHC1, EIF3H, CDKN2B, EIF4B, FKBP1A, HMGA1, FMN2, PER1, RAG1, SSU72, PRAME, SSX4, COL18A1, FBXO43, PRDM16, PORCN, SBK1, POU2AF1, LRP1B, TSHR, SRPK3, PTCH1, LTO1, RPS6KL1, IKBKE, GRIK1, PLD1, NUP210, PDK4, LMNA, PRKCD, AIFM3, AKAP6, PDK2, MSH3, RGL4, NUMA1, BLNK, TRIM42, TRPM8, PTPRT, PDGFB, CCNB1, RPS6, GAS7, HDAC3, MAPK12, MAK, PIM1, CDKL1, APAF1, TNFRSF13B, ZBTB16, PNMT, ADGRB1, GAK, TSC2, MYLK3, BIK, MYD88, FOS, DUSP6, SMO, CSNK1D, TNFRSF4, MSH2, CDK5, ULK3, MYLK, SIK1, STK17B, MAP2K7, BCL2L2, VEGFD, LAMP1, EPHB4, TP53BP1, RPN1, STK32B, STKLD1, ACVR2B, CSNK1G1, PAX3, BMP4, DAB1, CNBP, ANGPTL4, CAMKV, BRD2, RPTOR, CDK3, HLF, BCL9, APBB1IP, ETV6, STAT6, PHOX2B, BCL7A, ATRX, EIF2AK2, NR3C1, CDC42, MIEN1, LNX2, VRK3, TNFRSF8, CBL, PRKCQ, DAPK2, BGLAP, KCTD14, DAXX, RRM2, MBIP, CCL5, VEGFA, CLK2, LZTR1, BIRC3, ADAM18, KAT7, MAF, FLNA, CCND3, TP63, ADHFE1, YWHAQ, MAPK7, EP300, DSTYK, RASA1, NUP214, ISG15, RAPGEF2, CACNA1F, COQ8A, MMP1, FNBP1, GSK3B, MEN1, AR, HOXD11, MOS, MAPKAPK5, PLCG1, PLK3, CDK18, ASPSCR1, PIK3CG, PTK6, EPHB3, FOXO1, OR2L13, CTSL, SIRT1, CDK1, WNK2, NSD3, BAK1, INHBA, GRAMD1B, SLC14A1, BRD3, SSX2, ARNT, NPR2, OSR1, PIK3C3, BMPR1B, RPS6KA5, DYRK2, PIGU, STAC2, GPR87, JAZF1, SPP1, H4C9, PSKH1, BRAF, TFDP1, TACC3, TG, HIPK1, PLPP5, IL1A, MOK, MLKL, GRK1, IRAK2, CSNK2A2, WDHD1, CXCL12, SCYL2, TOP1, EPHA3, NF1, PI4KA, CDK7, TFEB, BBC3, PPARG, FHIT, AMER1, NONO, FAS, ADCK1, GPR119, ALK, TRIM37, MAPK6, TNRC6B, ELAVL1, ANAPC5, CTBP2, PPP3CB, TTL, MASTL, RALGDS, SKP2, STK25, WEE2, LMNB2, VDR, MAPKBP1, PDPK1, BMF, ADCK2, HSP90B1, ETV4, VRK1, GUCY1A2, TAF1, BMX, NPM1, RALA, IFNB1, FBN2, IL17RD, HDAC1, PTPN22, ERBB2, ARHGEF12, OMD, TPH1, ERBB3, BUB1B, MAP4K3, CDKL2, NLRP1, PIKFYVE, RALBP1, LIFR, ABCC4, TBX22, RBBP8, DDR2, MRTFA, CCNE1, BCL11B, PRKACB, EXT2, CDKN2D, AKAP12, DDIT3, YES1, MDM4, MYLK2, PIP5K1C, KAT6A, WRN, GLYAT, USP6, CDC73, EPHB2, STK11, HECW1, CSF3R, ALPK2, MATK, BCR, UBE3B, PRKCE, TFRC, LGR5, SS18, SMARCB1, MCF2, MUC1, PTPN1, RASGRF2, MAPK14, BCL6, MAPK8, MYC, GRIN2B, SEMA3B, CDK15, PPP3R2, CDH2, ARHGEF7, CD40, ATF1, IL2, CSNK1G3, NACA, ERN2, HNF1A, SMAD2, SNRK, TMPO, CYP17A1, EHBP1, MTCL1, EPHA10, ADAMTS2, RALB, BCL2A1, EGF, SDHD, MARK3, SMG1, MMP20, KRAS, SOX10, TP73, WHR1, DEK, IGF1R, PIP5K1A, GATA2, BRF2, CDC42BPA, ROBO1, CHD8, CDK10, FGFR1, HIF1A, PSIP1, KLK3, PAK2, NCKIPSD, EPHA1, NPR1, TNN, MCL1, CSK, CAMKK2, ACVR1C, EIF4EBP1, PCP4L1, ITIH6, SFPQ, PTPRD, ITGA5, PKN2, ROR1, CNTN6, BUB1, CARD11, DUX4, RPS6KB2, NRBP2, ARAF, BMI1, STK24, EGFR, MLLT11, MAML1, DCLK1, VHL, NOTCH2, CARD14, SMC2, HDAC8, PLAG1, JUND, MFSD2A, NFKBIA, CSNK1G2, PTPRU, STK17A, FER, ERLIN2, MAMDC4, ETV1, CXCR1, IGFBP5, NLRP6, KMT2C, STK33, PLK1, SLC45A3, CCNT1, EPO, RGL3, YWHAH, CASP10, INPP4B, CCL3, CDC42BPG, ITPR1, B3GALT6, ACKR3, ADAMTS19, CSF1R, DMPK, NIN, CD79A, IDH2, ERBB4, FSTL3, PAX8, MKNK2, DAPK1, OXSR1, CXCR2, CDKN1A, EIF5A2, MAP3K12, CCNB1IP1, EIF2B5, BMP2K, CBFA2T3, KIAA1549, NEK9, BRD4, RPS6KC1, SET, NYNRIN, SRC, PTK2, MITF, HSP90AB1, FEV, JAK1, FURIN, FRK, HUNK, STRADA, GLI1, AGAP2, SHISAL2A, CTNNB1, CAMK2A, ABI1, PKN3, ROCK1, REL, WNK1, PRKCB, TEX14, GRK2, AXL, GUCY2F, SCD, N4BP2, PALB2, PLK4, DGKG, SNX19, SLC22A15, DICER1, ROBO2, MAST3, CACNB2, TESK2, PTK7, MDM2, TPO, MAP3K13, PML, ALPK3, DGKB, CXCR4, SMAD3, ZNF521, SOCS1, CLPTM1, PRKAR1B, LMO1, MAML2, PAPPA, ADAMTSL3, PPP3R1, SETDB1, TNFRSF17, NUDT10, URB2, STAT5A, HMGA2, CYCS, TNFRSF10B, RB1, AKAP9, BCL2L11, NSD2, MAPK11, CHRNB4, NTRK1, TGFB2, AKT2, TPM4, STK16, PIP4K2C, CLK4, GRK4, SIRAL2, CHL1, PAK3, TOX3, NR1H2, ELK1, PDGFRB, PRKD3, RASGRF1, MKNK1, EIF2AK3, PMS1, TRA, MCM4, PSEN1, CDK19, GATA1, RBPJ, PKN1, GPHN, MECOM, IL1RAP, DBF4, CASP1, TNFRSF9, HSF1, CAMK2D, TRAF2, RIF1, CYP3A4, FH, UBR5, FGF19, KSR1, PAK1, TPPP, PRKACA, REM1, IGL, RICTOR, PPARGC1A, DDX10, MARK4, MAP3K7, CSNK2A1, HASPIN, PIK3CA, SRPK2, CCDC6, RGL2, MLLT6, LATS1, FSCB, CDK14, SPEG, PHKG1, ADAM10, CIC, MAP4K2, ING1, NCAPD3, SLC29A1, LRRC7, RHEB, TRIO, PRCC, ULK2, NOTCH4, RECQL4, RPL22, PRKD2, RPGRIP1, RHOH, ATP11A, PDCD1, CDC42BPB, TTK, OLFM4, ADCK5, ABCA3, TNFRSF18, HDAC2, RIOK3, MAPK13, CNTN5, CHUK, LHFPL6, HEPH, MPPED2, CPNE5, SULF2, NFATC1, TNFSF10, DACH1, MIF, HRK, MAP2K2, BNIP3, CIITA, TPM3, GRK7, THBS3, ZFP69B, RBL2, CDK16, TRADD, FCGR2B, TRPM6, LCK, FBLN5, ADAMTS18, ACVR1B, ADAM29, SS18L1, LMTK2, BRIP1, TAF1L, STK38, BRDT, CDC25A, CXCL10, PRKCH, NBN, STK4, MAST1, ATF2, MNX1, MLLT1, HIP1, DCLK2, CIT, LMO2, PKHD1, NR4A3, CDKN1B, NTSR1, MYH10, CTLA4, MYT1, GLI2, CRTC1, RIPK4, CYP1A2, VCPIP1, BTK, ATIC, RIOK2, MAP3K14, BIRC6, NFKB2, TNK2, MUTYH, SLC6A8, DAPK3, TNIK, FOXE1, TAOK1, ACACA, CYP1B1, ZNF497, RABEP1, CDKN2A, FMO4, RPS6KA6, NUAK1, IRF4, KPNA5, ITGB1, ERCC6, ELF4, P4HB, COPS5, JUN, CAMK1D, MYBL2, PDGFRA, RPS6KA1, SSX1, BTG1, MAPK1, STAT1, FGF20, GUCY2C, FRS2, MLF1, CAMKK1, TLX3, CCND1, BCL2L1, TNF, NOTCH3, STIL, RHOA, IKBKG, ROS1, WLS, FUS, NEDD9, GRB2, ARHGAP26, RELA, MYO18B, TXK, STAT3, CCNA2, CD40LG, INSRR, PI4KB, NPAT, PTTG1, MN1, CSF2, SGK3, SIK2, MTCP1, SMURF1, SCARA5, MAP3K10, VEGFC, MAP3K6, PRKCG, NOTCH1, SACS, HSPB8, IFNG, CDC25C, FANCA, CHRNA5, RYK, IRS1, DNMT3B, CASP8, ID1, NOS2, PPP2CA, SIK3, SGK1, CLTCL1, XIAP, MERTK, EPHA8, RHPN2, KIT, TRIB3, SERPINB4, ERCC4, IL1RN, LIF, SOS1, PLCG2, TLR4, EPHA7, TLE1, CILK1, NIPBL, NUAK2, TCERG1L, PIK3CB, NFIA, MUSK, TLX1, FBN1, CDC5L, NR1H3, CDK6, CHIC2, STAG3, TTBK1, MAP2K6, DNAH8, TFG, ROR2, ARHGDIB, SMAD7, EPHA2, GLI3, NEK5, PRKACG, POU5F1B, LDHA, RANBP17, PRP4K, PIK3C2A, ATP13A5, RASA3, CSNK1A1, PRKAR1A, PCDH15, DCLK3, LRP2, DDX6, NEK3, TIAM1, GLYATL2, GMPS, ASH2L, CERT1, ADAM28, TNFAIP3, TLR9, MSH6, MLLT3, RIPK1, ASPH, KDR, SH3GL1, SULF1, KNL1, PAK4, ACOXL, PINK1, SLC22A3, CDC7, GOLPH3, RAD51B, WT1, PCNA, BCL11A, AXIN1, BRSK1, CCNA1, SOX11, ARFGEF1, PSENEN, HOXA13, AURKB, SYK, ADAM12, SBK2, PAX5, NEK6, TOX, PAX7, LPP, EDNRA, RPS6KA3, ACVR2A, TAB1, TRIM36, CXCL9, CDK12, PEX5L, CDKN2C, TGFBR2, TAOK3, NTRK2, HIPK3, ALS2, KALRN, CTDSPL, RANBP9, BOK, MST1R, GRK3, CDH11, ELN, LRRK1, CPAMD8, PI4K2B, SP140, MYH11, CDK8, DFFB, PIP5KL1, CYP27B1, TLK2, TPR, EDN1, EIF2S1, TRAF6, MSI2, NEK7, TGFB3, ERCC3, NEK10, WEE1, RPS6KA2, RUNX1T1, PTPRC, PIK3C2B, GOPC, FANCD2, ZNF423, TMEM200A, RET, DYRK3, GLG1, ATR, LTBR, INPP5D, PRKDC, AKT3, SRF, ROCK2, RGL1, TP53, APC, CLTC, EIF3A, NEK1, LMNB1, NEK4, FOXP1, FASLG, PBK, MAP3K4, NUDT11, STK38L, SEMA5B, CD160, OMG, CASP3, MAP3K1, PARP1, HCK, TSSK3, TAL2, FANCG, WIF1, RGS22, AXIN2, JARID2, DLL1, TGFB1, SOST, DYRK1A, CDK2, RUNX2, TOP2B, PLK2, CCR1, NOVA1, ERG, RBM15, SPRY2, CTBP1, BLK, CDK17, BAX, MARK2, HDAC6, PIK3C2G, MAP3K2, STK10, EEF2K, ATP8B1, RIPK2, CSPG4, PCM1, PATZ1, KSR2, SCYL3, NKD2, FADD, SBDS, JAK2, FGFR4, CLP1, TRIM67, PAXIP1, BID, FLNB, CATSPERB, FLNC, CHEK2, DTX1, CREB3L2, ECM1, BRSK2, LASP1, PTCH2, PRKCZ, IL6ST, CNTRL, GRIA3, ENHO, BAD, INSR, CASK, CHN1, CYB5R4, ITPR2, MAP3K11, NTRK3, ALPK1, NEK11, TNFRSF1A, CDH3, LYN, NKX2-1, NGF, BRCA1, PPARD, IRAK4, RAP1GDS1, KTN1, TIE1, LRRK2, FLI1, PHKG2, PDCD11, CARS1, RARG, STAT5B, JAG2, MYH1, IRS2, MSMB, CREB1, CHD9, SCYL1, SP1, DLL4, BRCA2, BRCC3, AKAP4, BIRC5, DRD2, PHF3, PKMYT1, LRGUK, CDC34, CYFIP1, COQ8B, COL14A1, DYRK4, RAF1, CEP43, CTSS, PIP4K2B, RNASEL, PRKX, CASP4, TRIM24, TSSK1B, ABL1, STK39, TBK1, CCR5, GAB1, CD44, CDK11A, TNFSF11, NCOA2, PIK3R4, SDHC, DDX1, CLPTM1L, CYP19A1, FANCI, MKRN3, PGAP3, PLCB2, ERCC5, TAB2, ZNF217, PI4K2A, TFPT, TLR3, CCND2, ETV5, MMP2, DOCK3, BAG6, RAD21, CDH1, LMTK3, HDLBP, GADD45A, MAPK15, CSNK1A1L, GHR, CSF3, FGFR2, TGS1, TRIP13, SMAD4, HOXD10, FLCN, CLK1, MYCL, PPP3CC, HSPA1B, PIM3, RNF213, TCF12, PAK6, EIF5A, AFF4, TWF1, CCDC170, FANCL, FANCE, EPHA4, BCL10, ULK4, PRKAA2, STK32C, NPAP1, MAP4K1, PDGFA, VAV1, TRIM28, CDK11B, IL1B, CDKL3, PXK, CRKL, PSKH2, BCAR1, DST, ZNF608, CDK9, HSPB1, MYCN, SUFU, FES, RBL1, MAP2K5, JAK3, HGF, HBD, TAOK2, STAR, KLF6, MALT1, BCL2, MAPKAPK3, IKBKB, TET2, PNCK, NUP153, TRPS1, PTK2B, ILK, SP110, CDK4, FBXW7, PKDCC, MINK1, STYK1, MLH1, EPHB6, FASTK, NCOA1, TTN, PAWR, PSMA4, CDKL4, RIMS2, MYH9, NOS3, HERC2, TNKS2, YAP1, SKIL, CASP6, FANCC, TSSK6, PRKCI, IL21R, PGR, ZNF384, PDIK1L, LCP1, RXRA, CNTN1, MAP4K4, FZD1, CDK13, TRPM7, ZNF331, CAMK2B, AAK1, LIMK1, TUFT1, XPC, RUNX1, TYK2, TSSK4, UHMK1, MYB, HMMR, COL3A1, WBP4, COL1A1, GRK5, CHRNA3, PICALM, NR2F1, PPM1E, TNNI3K, TRIP11, CTNNA2, BICRA, RAB15, PDZRN4, HOXA9, MAML3, MMP9, ZAP70, CDKL5, CAMK1G, KDM5A, STK40, RCBTB2, OLIG2, SERPINB1, CFI, TENM1, NPRL2, ACVR1, KDM6A, GRK6, TOP2A, DFFA, CYSLTR2, AIFM1
Column: NIHMS361223-supplement-4.xlsx-Table_S12-Unnamed_1

Paper: PMC3320027 (part 1 of 2)
